Gene lists read by software from the paper's tables and supplementary files (Rummagene). Names were converted to human gene symbols, whatever the organism studied; row order is not kept.

Genes (458): ABI3 ACTB ACTG1 ACTN4 ACTR2 ACTR3 ADA ADAM8 ADGRE5 ADGRG1 AHNAK AIF1 AKAP13 AKIRIN2 AKNA ANXA5 ANXA6 AOAH APBB1IP APMAP APOBEC3G AQP3 AREG ARHGAP25 ARHGAP30 ARL4A ARPC1B ARPC2 ARPC3 ARPC5L ASCL2 ATP1A1 ATP5F1E ATP5ME ATP5MF B2M BATF BAX BHLHE40 BIN2 BIRC3 BRD2 BTG2 C12orf75 C1orf21 CALM1 CALR CANX CAP1 CAPN2 CARD16 CASP1 CASP4 CBLB CCL4 CCL4L2 CCL5 CCNH CCR7 CD2 CD244 CD27 CD300A CD38 CD3D CD3G CD40LG CD53 CD69 CD74 CD8A CD8B CD99 CDK2AP2 CEP78 CFL1 CFLAR CHI3L2 CHST12 CISD3 CISH CKS2 CLEC2B CLIC1 CLIC3 CLTB CMC1 COTL1 COX5A COX8A CSK CSRNP1 CST7 CTSC CTSW CX3CR1 CXCR4 CYBA CYRIB DBI DBNL DENND2D DIP2A DNAJB1 DNAJC1 DOK2 DUSP1 DUSP2 DYNLL1 EEF1G EFHD2 EIF1 EIF3L EIF4A3 ERAP2 F2R FABP5 FBXO6 FBXW5 FCGR3A FCRL6 FERMT3 FGFBP2 FGR FLNA FLT3LG FOS FOSB FYN G6PD GADD45B GAPDH GBP1 GBP2 GBP4 GBP5 GIMAP7 GLIPR2 GNB2 GNG2 GNG5 GNLY GPI GPR183 GSTP1 GUK1 GYG1 GZMA GZMB GZMH GZMK GZMM H1-2 H1-4 H2AX H2AZ1 H3-3B H4C3 HBB HCLS1 HCST HERPUD1 HLA-B HLA-C HLA-DMA HLA-DPA1 HLA-DPB1 HLA-DQA1 HLA-DQA2 HLA-DQB1 HLA-DRA HLA-DRB1 HLA-DRB5 HMGB1 HMGB2 HMGN2 HNRNPA2B1 HNRNPA3 HNRNPF HNRNPLL HSP90B1 HSPA1A HSPA5 HSPB1 ICAM2 ID2 IDH2 IER2 IFI27L2 IFI6 IFNG IFRD1 IKZF3 IL2RB IL32 IL7R INSIG1 IQGAP1 IRF1 ISG20 ITGA4 ITGAL ITGB1 ITGB2 ITGB7 JAKMIP1 JPT1 JUN JUNB KHDRBS1 KLRD1 LAG3 LAIR2 LASP1 LBR LCK LCP1 LDHA LEF1 LGALS1 LITAF LMNA LMNB1 LSP1 LTB LY6E LYAR LYST LYZ MAP3K8 MAP4K1 MATK MBP MCL1 MCOLN2 MIEN1 MOB1A MRPL10 MRPL41 MSN MT-ATP6 MT-ATP8 MT-ND1 MT-ND2 MT-ND3 MT-ND4 MT-ND4L MT1E MT1F MT2A MX1 MYADM MYC MYL6 MYO1F MYO1G NCKAP1L NCOR1 NDUFA3 NDUFB10 NELL2 NFATC2 NFKBIA NHERF1 NKG7 NOP53 NOSIP NPDC1 NR4A1 NR4A2 NSF OASL ODC1 OPTN OSTF1 P4HB PAXX PDIA3 PDIA6 PFN1 PGAM1 PLAAT4 PLEK PLEKHF1 PLP2 PNRC1 POMP PPIB PPP1CA PPP1R15A PPP1R18 PPP2R2B PPP4C PRDM1 PRF1 PRKCH PRR13 PRSS23 PSMA4 PSMA5 PSMB10 PSMB2 PSMB3 PSMB8 PSMB9 PSMD8 PSME1 PSME2 PTPN6 PTPN7 PTPRC PTTG1 PXN PYCARD PYHIN1 RAB27A RAB29 RAB37 RABGAP1L RAC2 RAP1B RASSF1 RBM3 REEP5 RGCC RGS1 RHOA RHOB RIOK3 RNASEK RNF213 RPL10A RPL11 RPL13 RPL14 RPL17 RPL18A RPL21 RPL26 RPL28 RPL3 RPL30 RPL32 RPL9 RPN1 RPS10 RPS12 RPS17 RPS18 RPS2 RPS23 RPS25 RPS26 RPS3A RPS5 RPS6 RPS6KA1 RPS9 RSRP1 RUNX3 S100A4 S100A8 S100A9 S1PR1 S1PR4 S1PR5 SAMD3 SASH3 SCP2 SDF2L1 SERF2 SERPINB1 SERTAD1 SERTAD3 SGK1 SH2D1A SH2D2A SH3BGRL3 SH3BP1 SH3GLB1 SLA2 SLAMF7 SLBP SLC20A1 SLC25A5 SMC4 SPN SPON2 SRGN SRRT SRSF2 SSU72 STARD3NL STAT1 STK10 STK17A STMN1 STOM STUB1 SUB1 SUN2 SYNE1 SYNE2 SYNGR1 SYTL3 TAP1 TBX21 TCF25 TCF7 TESC TGFBR3 THEMIS TIGIT TLN1 TMBIM6 TMEM123 TMEM50A TMEM9B TMX4 TNFAIP3 TNFRSF1B TOB1 TPI1 TPM4 TPST2 TRIR TSC22D3 TSEN54 TTC38 TTC39C TUBA1A TUBA1B TUBB TUBB4B TXN UBB UBC UBE2A UBE2L6 UCP2 USP28 VAMP5 VASP VCP WDR1 WIPF1 XBP1 YBX1 YPEL5 YWHAB YWHAQ ZAP70 ZBTB38 ZEB2 ZFP36 ZFP36L1 ZNF331 ZNF683
Column: jitc-2022-005509supp007.xlsx-T_cells_by_response_and_time-Unnamed_6

Genes (253): ACTB ACTG1 ACTR3 AKR1C3 AMD1 ANXA5 ARGLU1 ARL4A ARPC3 ATF3 ATP5MF BHLHE40 BIN1 BST2 BTG1 BTG2 CASP4 CBX3 CCL3 CCL3L1 CCL4 CCL4L2 CCNL1 CD2 CD38 CD3D CD3E CD3G CD52 CD53 CD69 CD74 CHI3L2 CHMP1B CIRBP CLIC1 CLIC3 CMC1 CNN2 COTL1 CRIP1 CSRNP1 CTSW CX3CR1 CXCR4 CYBA DBNL DDIT3 DDX17 DDX5 DEF6 DENND2D DIP2A DNAAF2 DNAJA1 DNAJB1 DUSP1 DUSP2 EIF1 EIF4A2 EIF5 EPSTI1 FBXO6 FES FKBP1A FOS FOSB GAPDH GBP1 GBP4 GBP5 GDI2 GIMAP4 GIMAP7 GNB2 GPR141 GYG1 GZMK H1-3 H1-4 H4C3 HBB HCLS1 HLA-DPA1 HLA-DPB1 HLA-DQA2 HLA-DRA HLA-DRB1 HLA-DRB5 HNRNPF HSP90AA1 HSPA5 IDS IER2 IER3 IER5 IFI6 IFITM1 IFNG IL2RG IL32 ILK IRF1 IRF7 ISG15 ISG20 ITGA4 ITGB1 ITM2A JPT1 JUN JUNB JUND KIR2DL1 KIR3DL2 KLF2 KLF6 KLRC1 LAG3 LCK LDHB LIMD2 LMNA LPCAT1 LY6E LYZ MAP3K8 MCL1 MT-ATP6 MT-ATP8 MT-CO3 MT-CYB MT-ND1 MT-ND3 MT-ND4 MT-ND4L MT-ND5 MTSS1 MX1 MYADM MYLIP MYOM2 MZT2A NDUFA3 NEU1 NFKBIA NFKBIZ NOP53 NR4A1 NR4A2 NR4A3 NXT1 OAZ1 ODC1 PABPC1 PAK2 PARP9 PDIA3 PDIA6 PHLDA1 PLEKHF1 PMAIP1 PNRC1 PPBP PPDPF PPP1R15A PPP2R5C PRDX3 PRF1 PRMT2 PRR13 PSMB9 PSME1 PSME2 PTGDS PTGER4 PTMS PTPN6 RASSF4 RBM3 RELB RGCC RGS2 RHOB RIOK3 RNASEK RNF187 RNF213 RPL17 RPL21 RPL26 RPL27A RPL3 RPN1 RPS2 RPS26 RPS4Y1 RPS8 S100A8 S100A9 S100B S1PR4 SAMHD1 SAT1 SBDS SERPINB1 SERTAD1 SH2D2A SH3BP1 SLC25A6 SMS SRSF2 SRSF7 STAT1 STK17A STUB1 SUN2 TAGAP TAP1 TBX21 TCEA1 TENT5C TGFBR2 TLN1 TNF TNFAIP3 TOB1 TPI1 TPM4 TRAFD1 TRIR TSC22D3 TSTD1 TUBA1A TUBA4A TXNIP TYMP UBE2L6 UCP2 UTS2 WAS WDR1 XCL1 XCL2 YBX1 YPEL5 YWHAE ZBTB1 ZC3H12A ZEB2 ZFP36 ZFP36L1 ZNF331
Column: jitc-2022-005509supp007.xlsx-NK_cells_by_response_and_time-Unnamed_6

Paper: PMC9930609
